Paper: PMC5920706
Gene lists read by software from the paper's tables and supplementary files (Rummagene). Names were converted to human gene symbols, whatever the organism studied; row order is not kept.

Column: v1.xml-Table_1-HDAC_subtype
Genes (11): HDAC1, HDAC10, HDAC11, HDAC2, HDAC3, HDAC4, HDAC5, HDAC6, HDAC7, HDAC8, HDAC9
